Paper: PMC10932245
Gene lists read by software from the paper's tables and supplementary files (Rummagene). Names were converted to human gene symbols, whatever the organism studied; row order is not kept.

Column: ijms-25-02764.nxml-Table_1-Gene
Genes (9): BCAS3 CACYBP COG5 CRACD DSCAML1 EPAS1 GEN1 ONECUT2 UMPS
